Gene lists read by software from the paper's tables and supplementary files (Rummagene). Names were converted to human gene symbols, whatever the organism studied; row order is not kept.

Genes (10): IL10, IL11, IL12A, IL12B, IL13, IL15, IL16, IL17A, IL17B, TXLNA
Column: 12957_2025_3654_MOESM2_ESM.pdf-0-High-risk_HPV

Genes (10): ADORA2A, B2M, BTLA, BTNL2, CD160, CD2, CD200, CD47, CD80, CD86
Column: 12957_2025_3654_MOESM2_ESM.pdf-0-Pathology

Genes (10): CD40LG, FASLG, LTA, LTB, TNF, TNFRSF1A, TNFRSF1B, TNFSF10, TNFSF11, TNFSF12
Column: 12957_2025_3654_MOESM2_ESM.pdf-0-Prior_treatment_Data_type

Paper: PMC11730844
